Gene lists read by software from the paper's tables and supplementary files (Rummagene). Names were converted to human gene symbols, whatever the organism studied; row order is not kept.

Genes (1960): AAAS, AAK1, AASDH, AATF, ABCA1, ABCC1, ABCC4, ABCC5, ABCF1, ABI1, ABI2, ABL2, ABLIM1, ABLIM2, ABLIM3, ACACA, ACAD9, ACAP2, ACBD5, ACD, ACIN1, ACLY, ACSL3, ACSS2, ACTG1, ACTN4, ACTR8, ADAM17, ADAM9, ADAR, ADCY6, ADCY9, ADD1, ADD3, ADNP, AEBP2, AFAP1L2, AFDN, AFF4, AFG2A, AGFG1, AGPS, AHCTF1, AHDC1, AHNAK, AHNAK2, AIFM1, AJM1, AJUBA, AKAP1, AKAP11, AKAP13, AKAP17A, AKAP8, AKNA, AKT1S1, AKT2, ALDH3A2, ALDH4A1, ALDOA, ALDOC, ALPG, ALPI, ALS2, AMFR, ANAPC1, ANAPC4, ANK3, ANKHD1, ANKRD11, ANKRD17, ANKS6, ANKZF1, ANLN, ANO8, ANP32B, ANXA2, ANXA4, AP3D1, AP4M1, APBA3, APBB2, APC, APMAP, APOOL, ARAF, ARAP1, AREL1, ARFGEF1, ARFGEF2, ARFIP1, ARHGAP1, ARHGAP12, ARHGAP18, ARHGAP23, ARHGAP32, ARHGAP35, ARHGAP45, ARHGAP6, ARHGEF11, ARHGEF12, ARHGEF16, ARHGEF17, ARHGEF18, ARHGEF5, ARHGEF7, ARID1A, ARID4A, ARID4B, ARID5B, ARK2N, ARMCX2, ARMCX3, ARRB1, ARVCF, ASAP1, ASH2L, ASMTL, ASPM, ASPSCR1, ASXL2, ATAD1, ATAD2, ATAD3A, ATF2, ATF7IP, ATF7IP2, ATG13, ATG16L1, ATG2B, ATG4B, ATG9A, ATL2, ATL3, ATM, ATN1, ATP11B, ATP11C, ATP13A1, ATP13A3, ATP1A1, ATP2A2, ATP2B1, ATP7A, ATP7B, ATR, ATRIP, ATRX, ATXN1, ATXN2, ATXN2L, BACC1, BAD, BAIAP2, BAIAP2L1, BAIAP2L2, BAP1, BAZ1A, BAZ2A, BBX, BCAR1, BCKDHA, BCKDK, BCL11A, BCL2L11, BCL2L12, BCL2L13, BCL7B, BCL7C, BCL9, BCLAF1, BCLAF3, BCOR, BCR, BET1, BICD2, BIN1, BLTP1, BLTP3B, BLVRA, BMP2K, BMS1, BNIP3L, BOD1L1, BPTF, BRAF, BRAT1, BRCA1, BRD1, BRD2, BRD4, BRD7, BRD8, BRD9, BRPF1, BSG, BUD13, BYSL, C12orf43, C14orf93, C19orf47, C1QBP, C1orf226, C1orf35, C2CD2, C2CD3, C2CD5, C7orf25, C9orf78, CAAP1, CABLES1, CACNB3, CACTIN, CAD, CADPS, CALU, CAMKK1, CAMKK2, CAMSAP1, CAMSAP2, CAMSAP3, CANX, CAP2, CARHSP1, CARMIL1, CARMIL2, CASK, CASP8AP2, CAST, CASZ1, CAVIN1, CAVIN2, CBARP, CBX1, CBX3, CBX4, CBX6, CBX8, CBY1, CC2D1A, CCAR1, CCAR2, CCDC154, CCDC43, CCDC6, CCDC61, CCDC73, CCDC85C, CCDC86, CCDC88A, CCDC9, CCDC92, CCDC97, CCDC9B, CCM2, CCNE1, CCNK, CCNL1, CCNL2, CCNT2, CCNY, CCNYL1, CCT2, CCZ1, CD2AP, CD2BP2, CD44, CDC16, CDC23, CDC37, CDC40, CDC42BPB, CDC42BPG, CDC42EP1, CDC42EP4, CDC5L, CDCA2, CDCA5, CDCA7L, CDH1, CDK1, CDK10, CDK11A, CDK11B, CDK12, CDK13, CDK16, CDK18, CDK2, CDK5RAP2, CDK7, CDS2, CDYL, CENPA, CENPB, CENPC, CENPL, CENPQ, CEP112, CEP128, CEP131, CEP152, CEP164, CEP170, CEP170B, CEP250, CEP290, CEP350, CEP43, CEP55, CEP89, CERT1, CETN2, CFL1, CGN, CHAF1A, CHAF1B, CHAMP1, CHCHD3, CHD1, CHD2, CHD4, CHD7, CHD8, CHERP, CHLSN, CHP1, CHTF18, CIAPIN1, CIC, CIT, CIZ1, CLASP1, CLASP2, CLASRP, CLCC1, CLDN12, CLDN2, CLDN3, CLINT1, CLIP2, CLK1, CLK2, CLK3, CLMN, CLNS1A, CNKSR1, CNNM3, CNNM4, CNOT12, CNOT2, CNOT4, CNP, CNTROB, COG1, COG5, COL14A1, COL19A1, COPA, COPB2, CPD, CPSF1, CPSF3, CPSF4, CPSF6, CRACD, CRACDL, CRTC2, CRY2, CSF1, CSNK1E, CSNK2A2, CSNK2B, CSRP1, CSTF3, CTDSPL, CTNNA1, CTNNB1, CTNNBL1, CTNND1, CTR9, CTTN, CTU2, CUL4A, CUL9, CUX1, CWC25, CXADR, CYP26B1, DAG1, DAGLA, DAXX, DBN1, DCAF12, DCK, DCP1B, DDX20, DDX21, DDX39B, DDX3X, DDX41, DDX42, DDX46, DDX47, DEK, DENND1A, DENND4C, DENND5B, DENND6A, DEPDC5, DGCR8, DHX29, DHX40, DHX8, DHX9, DIDO1, DKC1, DLG1, DLG5, DMAP1, DMXL1, DMXL2, DNAH3, DNAJB6, DNAJC11, DNAJC19, DNAJC2, DNAJC3, DNAJC5, DNM1, DNM1L, DNMT1, DNTTIP2, DOCK5, DOCK6, DOCK7, DOCK9, DOT1L, DPM1, DPYSL2, DPYSL3, DSG2, DSN1, DSP, DTX3L, DUSP6, DYNC1H1, DYNC1LI1, DYRK1B, EBAG9, EDC3, EDC4, EEA1, EEF1AKMT1, EEF1AKMT2, EEF1B2, EEF1D, EEF2, EEPD1, EFR3A, EGFR, EHBP1, EHBP1L1, EHMT2, EI24, EIF2A, EIF2AK1, EIF2AK3, EIF2AK4, EIF2S1, EIF2S2, EIF3B, EIF3C, EIF3G, EIF3J, EIF4A3, EIF4B, EIF4G1, EIF4G2, EIF4G3, EIF5B, EIF6, ELAC2, ELAVL1, ELF1, ELL, EMC4, EMD, EME1, EML3, EML4, EMSY, ENO1, ENOX2, ENTR1, EP400, EPB41, EPB41L1, EPB41L2, EPB41L5, EPC2, EPHA1, EPHA2, EPHB2, EPN1, EPN2, EPPK1, EPRS1, EPS15, EPS15L1, EPS8L2, EPS8L3, ERBB2, ERBB3, ERBIN, ERC1, ERCC5, ERCC6, ERRFI1, ESF1, ESYT1, ESYT2, ETV3, EXOC1, EXOSC9, EZH2, F11R, F2RL1, FAM110C, FAM117B, FAM171A1, FAM171B, FAM193A, FAM234A, FAM234B, FAM53B, FAM53C, FAM76B, FAM91A1, FARP1, FAS, FASN, FAT1, FBXL20, FBXW5, FBXW9, FCHO2, FDX1, FDXR, FGD4, FGFR3, FGFR4, FHIP1B, FIP1L1, FKBP15, FKBP3, FLCN, FLII, FLNA, FLNB, FLNC, FMNL2, FNBP1L, FNBP4, FNDC3A, FNDC3B, FNIP1, FOSL2, FOXJ3, FOXK1, FOXK2, FOXP4, FRMD5, FUBP3, FUNDC1, FUNDC2, FUT8, FXR1, FXR2, FYRD1, G3BP1, G3BP2, GAB1, GAL, GALNT7, GAPVD1, GATAD2A, GATAD2B, GBF1, GFPT1, GHDC, GIGYF2, GINS4, GIPC1, GIT1, GIT2, GLYR1, GNG10, GNL1, GOLGA4, GOLGA5, GOLGB1, GOLM1, GOLM2, GON4L, GORASP2, GOT2, GPALPP1, GPATCH8, GPN1, GPRC5C, GPSM1, GRIPAP1, GSDMC, GSE1, GSK3B, GSTM3, GTF2F1, GTF2I, GTF3C1, GTF3C2, GTF3C3, GTF3C4, GTPBP1, GYS1, GZF1, H1-4, H1-5, H2BC9, HABP4, HACD3, HACE1, HARS2, HAT1, HAUS6, HCFC1, HDAC1, HDAC2, HDAC4, HDAC7, HDGF, HDGFL2, HDLBP, HECTD1, HELZ2, HEPH, HERC2, HES1, HEXIM2, HIPK2, HIRA, HIVEP1, HMG20A, HMGA1, HMGXB4, HNF1A, HNRNPA1, HNRNPA2B1, HNRNPA3, HNRNPC, HNRNPD, HNRNPDL, HNRNPH1, HNRNPK, HNRNPL, HNRNPR, HNRNPU, HNRNPUL1, HNRNPUL2, HP1BP3, HPS4, HRH1, HS1BP3, HSF1, HSP90AA1, HSP90AB1, HSPA12A, HSPA4, HSPB1, HSPD1, HTATSF1, HTT, HUWE1, HYCC2, HYOU1, IARS1, IBTK, ICAM1, ICE1, ID2, IGF2BP2, IGF2R, IL6ST, ILF2, ILF3, ILKAP, IMMT, IMPDH2, INCENP, INF2, INO80B, INPP5D, INPP5F, INTS1, INTS10, INTS12, INTS13, INTS3, INTS5, IQSEC1, IQSEC2, IRF2BP1, IRF2BP2, IRF2BPL, IRF3, IRF6, IRS2, ISCU, ITGB4, ITPR1, ITPR3, ITPRID2, ITSN2, IWS1, JADE3, JCAD, JMJD1C, JMY, JOSD1, JPH1, JPH2, JPT1, JUND, JUP, KANK1, KANK2, KANSL1, KAT6A, KDF1, KDM1A, KDM1B, KDM2A, KDM2B, KDM5A, KHDRBS1, KHSRP, KIAA0232, KIAA0319L, KIAA0930, KIAA1143, KIAA1191, KIAA1217, KIDINS220, KIF1B, KIF1C, KIF21B, KIF23, KIF26A, KIF4A, KIF5B, KLC1, KLC2, KLC3, KLC4, KLF12, KLF3, KLHDC7A, KLHL22, KMT2A, KMT2C, KMT2D, KNOP1, KPNA3, KRABD3, KRI1, KRT18, KRTCAP2, KRTCAP3, KTN1, L3MBTL2, L3MBTL3, LAD1, LAMTOR1, LARP1, LARP1B, LARP4, LARP4B, LARP7, LAS1L, LBR, LCOR, LEMD2, LENG1, LIG3, LIMA1, LIMCH1, LIN52, LIN54, LIPE, LLGL2, LMCD1, LMNA, LMNB1, LMNB2, LMO7, LPIN2, LRCH1, LRCH3, LRCH4, LRP4, LRRC47, LRRFIP1, LRRFIP2, LRWD1, LSM11, LSM12, LSM14A, LSR, LUC7L2, LUZP1, LY75, LYN, LYSMD2, LYST, LZTS2, MACF1, MACO1, MACROH2A1, MAD1L1, MAGED2, MAGI1, MAN2C1, MAP1A, MAP1S, MAP2, MAP2K2, MAP3K11, MAP3K2, MAP3K20, MAP3K5, MAP3K7, MAP4, MAP4K2, MAP7D1, MAPK14, MAPK6, MAPK8IP3, MAPRE1, MAPRE2, MAPT, MARCKS, MARCKSL1, MARK2, MARVELD2, MAST2, MAST3, MAT2B, MATR3, MAVS, MBD1, MBIP, MBOAT2, MCM2, MCM3AP, MCM6, MCMBP, MCRIP1, MCRS1, MCTP2, MDC1, MDFI, MECP2, MED1, MED12, MED13, MED13L, MED18, MED19, MED24, MED8, MEPCE, METTL1, METTL14, METTL16, MEX3C, MEX3D, MFAP1, MGA, MGRN1, MIA2, MIA3, MIB2, MICAL1, MICAL3, MICALL1, MICALL2, MIDEAS, MIEF1, MIGA2, MIIP, MINK1, MIOS, MISP, MKI67, MLF1, MLF2, MLLT1, MLLT10, MLLT3, MLLT6, MOB1A, MOCS2, MORC2, MOV10, MPHOSPH10, MPHOSPH8, MPRIP, MREG, MRTO4, MSANTD3, MSL1, MST1R, MSX2, MTA1, MTA2, MTBP, MTCL1, MTDH, MTFR1, MTFR1L, MTHFD1, MTHFSD, MTMR10, MTMR3, MTOR, MYBBP1A, MYCBP2, MYH10, MYH14, MYH9, MYL12A, MYLK3, MYO18A, MYO1C, MYO5A, MYO6, MYO9B, MYOF, NAA35, NAB1, NAB2, NAP1L4, NASP, NAV2, NBN, NCAPG, NCAPH2, NCBP1, NCBP3, NCK1, NCOA1, NCOA3, NCOA5, NCOA7, NCOR1, NCOR2, NDC1, NDRG1, NDRG2, NDRG3, NDUFV3, NEBL, NECTIN1, NECTIN2, NEDD1, NEK1, NEK9, NELFB, NELFE, NES, NF1, NF2, NFAT5, NFATC2, NFATC2IP, NFATC3, NFE2L2, NFIA, NFIC, NFIL3, NFIX, NFRKB, NFXL1, NGEF, NHERF1, NHS, NHSL3, NIBAN2, NINL, NIPBL, NKAP, NKTR, NLK, NLRP8, NME1, NMNAT1, NOAZFP, NOB1, NOC2L, NOL4L, NOL9, NOLC1, NOM1, NOP2, NOP56, NOP58, NOS1AP, NPAT, NPHP4, NPM1, NRDC, NSFL1C, NSL1, NSMCE3, NSRP1, NSUN2, NT5C, NUCKS1, NUCLEOLIN, NUDCD1, NUFIP2, NUMA1, NUMB, NUP153, NUP155, NUP160, NUP188, NUP205, NUP210, NUP214, NUP35, NUP50, NUP88, NUP98, OAS3, OBI1, OCIAD1, ODAD1, OFD1, OGA, OGFR, OPTN, ORC2, OSBP, OSBPL10, OSBPL11, OSBPL3, OSBPL5, OSBPL8, OSBPL9, OTUD4, OTUD5, PA2G4, PABIR1, PABIR2, PABPN1, PACSIN3, PAGR1, PAICS, PAK1, PAK2, PAK4, PAK6, PALD1, PALLD, PALM, PALM2AKAP2, PALM3, PAN3, PANK2, PAPOLA, PARD3, PARD6B, PARG, PARN, PARVA, PATJ, PATL1, PAXBP1, PAXX, PBRM1, PBX2, PBXIP1, PCBP1, PCBP2, PCF11, PCM1, PCNX3, PCYT1A, PCYT1B, PDCD11, PDCD4, PDHA1, PDIA6, PDLIM1, PDLIM2, PDLIM5, PDPK1, PDS5B, PDZD8, PEAK1, PEBP1, PELP1, PEX11G, PEX14, PFKFB2, PFKFB3, PFKP, PGAM1, PGK1, PGM1, PGM2L1, PGRMC1, PGRMC2, PHACTR2, PHACTR4, PHB2, PHC1, PHC3, PHETA1, PHF1, PHF10, PHF12, PHF14, PHF2, PHF3, PHF6, PHF8, PHIP, PHKA2, PHLDA2, PHLDB1, PHLDB2, PHRF1, PI4K2A, PI4KA, PI4KB, PIAS1, PIEZO1, PIK3C2A, PIKFYVE, PIMREG, PJA1, PKLR, PKM, PKN1, PKN2, PKP2, PKP3, PKP4, PLCB4, PLD1, PLEC, PLEKHA4, PLEKHA5, PLEKHA6, PLEKHA7, PLEKHG3, PLEKHG4, PLEKHG5, PLIN3, PLLP, PML, PNISR, PNKP, PNN, PNPLA2, PNPLA6, POC1B, POGZ, POLA1, POLD3, POLDIP2, POLR1F, POLR2A, POLR3A, POLR3E, POP1, POU2F1, PPA2, PPFIA1, PPFIBP1, PPFIBP2, PPHLN1, PPIG, PPIL4, PPIP5K1, PPL, PPM1J, PPME1, PPP1CB, PPP1CC, PPP1R10, PPP1R12A, PPP1R9A, PPP1R9B, PPP2R5D, PPP4R2, PPP4R3A, PPP6R1, PPP6R2, PRAF2, PRAG1, PRCC, PRDM2, PRKAA1, PRKAB1, PRKAB2, PRKACA, PRKAR1A, PRKAR2A, PRKAR2B, PRKCA, PRKCD, PRKCE, PRKCQ, PRKD1, PRKD2, PRKD3, PRKDC, PRKRA, PROSER2, PRP4K, PRPF31, PRPF40B, PRPSAP2, PRR5, PRRC2A, PRRC2B, PRRC2C, PSD3, PSEN1, PSEN2, PSMA3, PSMB10, PSMC3, PSMC4, PSMD1, PSMD2, PSME3, PTDSS2, PTGES3, PTK2, PTOV1, PTPN1, PTPN12, PTPN14, PTPN2, PTPN21, PTPN3, PTPRA, PTPRG, PTPRU, PTS, PTTG2, PTX3, PUM1, PUM2, PURB, PXN, PYGO2, R3HDM1, RAB11B, RAB11FIP1, RAB1B, RAB3B, RAB3GAP1, RAB3IL1, RAB4A, RAB6A, RAB8A, RABEP1, RABEP2, RABGAP1L, RABGEF1, RACGAP1, RAD18, RAD23B, RAD50, RAD54L2, RAD9A, RAI1, RAI14, RALBP1, RALGAPA1, RALGAPA2, RALGPS2, RALY, RAMAC, RANBP10, RANBP2, RANBP3, RAP1GAP, RAPGEF1, RAPGEF6, RASEF, RASSF3, RAVER1, RB1, RB1CC1, RBAK, RBBP6, RBL2, RBM10, RBM12B, RBM14, RBM15, RBM15B, RBM17, RBM23, RBM25, RBM26, RBM27, RBM33, RBM39, RBM4, RBM45, RBM47, RBM5, RBM7, RBM8A, RBMS2, RBMX, RBMXL1, RCC1, RCOR1, RCOR2, REEP3, REEP4, RELCH, REPS1, RER1, RERE, REST, RETREG2, REXO1, REXO4, RFC1, RFC3, RFFL, RGPD5, RHBDD1, RHBDF1, RHBDF2, RIC1, RICTOR, RIF1, RIMS2, RIN1, RING1, RIPK3, RIPOR1, RLF, RLIM, RMDN2, RMDN3, RNF123, RNF169, RNF175, RNF2, RNF20, RNF213, RNF31, RNF34, RNFT2, RNLS, RNPC3, RNPS1, RPAP2, RPL12, RPL15, RPL18A, RPL27A, RPL3, RPL34, RPL4, RPLP2, RPP30, RPP38, RPRD1A, RPRD1B, RPRD2, RPS10, RPS27A, RPS3, RPS3A, RPS4X, RPS6, RPS6KA1, RPS6KA3, RPS6KA4, RPS6KB2, RPS6KC1, RPSA, RPTOR, RPUSD2, RRAGC, RRAS2, RRBP1, RREB1, RRM2, RRP12, RRP1B, RRP8, RSF1, RSL1D1, RSRC2, RTF1, RTN1, RTN4, RUBCN, RUNDC1, RUNX2, SACK1G, SACK1H, SAFB, SAFB2, SAMD1, SAMHD1, SAP130, SAP30, SAP30BP, SAP30L, SART1, SASH1, SATB2, SAXO6, SBNO1, SCAF1, SCAF11, SCAF4, SCAMP2, SCAMP3, SCFD1, SCLT1, SCLY, SCML2, SCN10A, SCN2A, SCRIB, SCRN2, SCYL1, SDAD1, SDE2, SEC16A, SEC22B, SEC23IP, SEC24B, SEC61B, SEC62, SEMA4B, SENP1, SENP2, SENP3, SEPTIN11, SEPTIN4, SEPTIN5, SERBP1, SET, SETD1A, SETD2, SETDB1, SF1, SF3A1, SF3B1, SF3B2, SFN, SFPQ, SFSWAP, SGPP1, SGTA, SH2D3A, SH3BP1, SH3BP4, SH3BP5L, SH3GL1, SH3KBP1, SH3PXD2A, SHB, SHC1, SHROOM2, SHROOM3, SIK3, SIL1, SIN3A, SIN3B, SIPA1, SIPA1L1, SIRT1, SIRT6, SKA3, SKI, SKIC2, SKP1, SKP2, SLAIN2, SLC12A2, SLC12A4, SLC12A7, SLC16A1, SLC16A3, SLC1A5, SLC23A2, SLC25A11, SLC26A2, SLC26A6, SLC2A1, SLC35H1, SLC38A1, SLC39A10, SLC39A3, SLC3A2, SLC43A2, SLC45A4, SLC4A1AP, SLC4A2, SLC4A7, SLC4A8, SLC7A11, SLC9A1, SLCO2B1, SLF2, SLMAP, SLTM, SLX4, SLX4IP, SMAD2, SMAD3, SMAD5, SMAP2, SMARCA2, SMARCA4, SMARCA5, SMARCAD1, SMARCC1, SMARCC2, SMARCD2, SMC4, SMCR8, SMN1, SMPD4, SNAP23, SNAPIN, SND1, SNIP1, SNRNP200, SNRNP70, SNRPD2, SNTB1, SNTB2, SNW1, SNX15, SNX17, SNX2, SON, SORBS2, SORBS3, SOX9, SP100, SP110, SP3, SPAG9, SPECC1, SPECC1L, SPEN, SPINDOC, SPIRE1, SPRED2, SPRY4, SPTAN1, SPTBN1, SQSTM1, SRC, SRCAP, SRCIN1, SRF, SRFBP1, SRP72, SRRM1, SRRM2, SRRT, SRSF1, SRSF10, SRSF11, SRSF2, SRSF3, SRSF4, SRSF6, SRSF7, SRSF8, SRSF9, SSB, SSH1, SSH2, SSH3, SSR3, SSX2IP, ST13, STAG2, STAMBPL1, STAT1, STEAP3, STIM1, STIM2, STIP1, STK10, STK11IP, STK3, STK39, STMN1, STOML2, STRBP, STRIP1, STRN3, STUB1, STX10, STX6, STXBP5, SUCO, SUDS3, SUFU, SUGP1, SUGP2, SUMO1, SUN2, SUPT16H, SUPT20H, SUPT5H, SUPT6H, SUPT7L, SVIL, SYAP1, SYF2, SYMPK, SYNJ2, SYNPO, SYNRG, SYT7, SYTL2, SYTL4, SZRD1, TACC2, TAF1, TAF12, TAF15, TAF2, TAF3, TAF6L, TAF7, TAF9, TALDO1, TANC1, TANC2, TASOR, TASOR2, TBC1D1, TBC1D10A, TBC1D10B, TBC1D15, TBC1D25, TBC1D30, TBC1D4, TBX3, TCEA1, TCEA3, TCOF1, TCP11L1, TELO2, TEP1, TERF2, TERF2IP, TEX2, TFAM, TFAP4, TFE3, TFIP11, TFPT, TGFB1I1, TGIF1, THOC1, THOC2, THOC5, THOP1, THRAP3, THUMPD1, TIAL1, TIAM1, TICRR, TJAP1, TJP1, TJP2, TJP3, TK1, TKT, TLE4, TLK1, TLN1, TLR9, TMCC1, TMEM115, TMEM131, TMEM184B, TMEM185B, TMEM201, TMEM209, TMEM214, TMEM245, TMEM41B, TMEM50A, TMEM51, TMEM63B, TMEM87A, TMEM87B, TMEM94, TMF1, TMOD3, TMPO, TMX1, TMX2, TNFRSF10A, TNK1, TNRC18, TNRC6B, TNRC6C, TNS1, TNS3, TNS4, TOM1L1, TOMM22, TOMM34, TOMM70, TOP1, TOP2A, TOP2B, TOPORS, TOR1AIP1, TOX2, TOX4, TP53BP1, TP53BP2, TP53I11, TPD52, TPD52L2, TPGS1, TPI1, TPPP, TPR, TRA2A, TRA2B, TRAF2, TRAF3, TRAF4, TRAPPC10, TRAPPC14, TRIM11, TRIM2, TRIM24, TRIM25, TRIM28, TRIM3, TRIM33, TRIM56, TRIO, TRIP10, TRIP11, TRIP12, TRIT1, TRMT1, TRPA1, TRPM7, TSC22D4, TSLIG2, TTC14, TTC33, TTC7A, TTC7B, TTF1, TTYH3, TUBA1C, TUBGCP3, TXLNA, TXNRD3, U2AF2, U2SURP, UACA, UBA2, UBAP1, UBAP2L, UBE2J1, UBE4B, UBL7, UBN1, UBN2, UBR1, UBR4, UBR5, UBTF, UCHL3, UFD1, UGDH, UHRF1, ULK1, UNC13D, UNC45A, UNK, UQCRC1, UQCRFS1, USF2, USO1, USP10, USP14, USP15, USP20, USP24, USP28, USP42, USP45, USP5, USP54, USP6NL, USP7, USP8, UTP20, UTP3, VAMP4, VAPA, VAPB, VCL, VCP, VCPIP1, VDAC1, VDAC2, VGF, VIRMA, VPS13A, VPS13B, VPS13D, VPS26B, VPS8, WAC, WAPL, WARS1, WASHC2A, WASHC2C, WBP11, WDCP, WDR11, WDR20, WDR26, WDR33, WDR4, WDR44, WDR48, WDR59, WDR62, WDR74, WDR75, WDR77, WFS1, WIPI2, WIZ, WNK1, WRAP53, WRNIP1, WWC1, XPC, XPO4, XPR1, XRCC1, XRCC4, YAP1, YBX1, YBX3, YEATS2, YIPF2, YJU2, YJU2B, YRDC, YTHDC1, YWHAE, YWHAZ, YY1, ZBED6, ZBTB17, ZBTB20, ZBTB21, ZBTB38, ZBTB4, ZBTB46, ZBTB6, ZBTB7A, ZBTB7B, ZC3H11A, ZC3H13, ZC3H14, ZC3H18, ZC3H4, ZC3HC1, ZCCHC17, ZCCHC8, ZCRB1, ZDHHC20, ZDHHC23, ZDHHC5, ZFHX3, ZFP36L1, ZFPM1, ZFR, ZFYVE19, ZKSCAN1, ZKSCAN8, ZMYM2, ZMYM3, ZMYM4, ZMYND8, ZNF106, ZNF185, ZNF219, ZNF235, ZNF280C, ZNF281, ZNF316, ZNF318, ZNF33A, ZNF362, ZNF397, ZNF444, ZNF446, ZNF513, ZNF579, ZNF592, ZNF608, ZNF609, ZNF638, ZNF641, ZNF646, ZNF652, ZNF687, ZNF768, ZNF800, ZNF830, ZNRF2, ZRANB2, ZRSR2, ZSCAN21, ZSCAN29, ZSCAN5B, ZSWIM3, ZYX, ZZZ3
Column: oncotarget-07-53471-s003.xlsx-quantification-Gene_names
Caption: 289 proteins were identified as targets exhibiting decreased phosphorylation. All data are listed in **Supplementary Table S2**

Genes (901): AAK1, ABCC4, ABI1, ABI2, ABL2, ABLIM1, ABLIM3, ACAP2, ACBD5, ACIN1, ACLY, ACOX1, ACSL3, ACSS2, ACTN4, ADD1, ADD3, ADNP, AFAP1L2, AFDN, AFF4, AGFG1, AHCTF1, AHDC1, AHNAK, AHNAK2, AJM1, AKAP1, AKAP8, AKNA, AKT1S1, ALS2, ANAPC1, ANKHD1, ANKRD17, ANKS6, ANLN, ANO8, AP3D1, APMAP, APOF, ARAP1, ARFGEF2, ARFIP1, ARHGAP12, ARHGAP23, ARHGAP32, ARHGEF5, ARMCX3, ARPC4-TTLL3, ARPP19, ASH2L, ASMTL, ASXL2, ATAD3A, ATF7IP, ATF7IP2, ATG9A, ATM, ATRIP, ATRX, ATXN2, ATXN2L, BAIAP2L1, BAIAP2L2, BAP1, BBX, BCKDHA, BCL11A, BCL2L12, BCL7C, BCLAF1, BCLAF3, BCR, BIN1, BLTP1, BLVRA, BMP2K, BOD1L1, BPTF, BRAF, BRD4, BRD8, BSG, BUD13, C19orf47, C1orf226, C1orf35, C2CD5, C7orf25, C9orf78, CACNB3, CACTIN, CADPS, CAMKK1, CAMSAP3, CAPZA2, CARMIL1, CAST, CAVIN1, CAVIN2, CBARP, CBX3, CBX4, CBX6, CBX8, CCDC154, CCDC6, CCDC61, CCDC9, CCDC92, CCDC97, CCNK, CCNL1, CCNT2, CCZ1, CD2BP2, CD44, CDC42BPB, CDC42EP1, CDC42EP4, CDC5L, CDCA2, CDCA5, CDH1, CDK1, CDK11B, CDK12, CDK13, CDK18, CDK2, CDK5RAP2, CDYL, CENPA, CENPC, CENPQ, CENPV, CEP164, CEP170B, CEP43, CFDP1, CGAS, CGN, CHAF1A, CHAMP1, CHD2, CHD4, CHLSN, CHP1, CHRAC1, CIT, CLK3, CLMN, CLNS1A, CLTB, CLTC, CNKSR1, CNOT12, CNP, CNTROB, CPSF1, CPSF6, CRABP2, CRACD, CRIP1, CRTC2, CSRP1, CSTF3, CTDSPL, CTNNA1, CTNND1, CTTN, CUL9, CUX1, CYP26B1, D2HGDH, DDX1, DDX20, DDX21, DDX39A, DDX3X, DDX42, DEK, DENND1A, DENND4C, DHX29, DHX9, DIDO1, DKC1, DLD, DLG1, DNAJC3, DNM1, DNMT1, DNTTIP2, DOCK6, DOCK7, DPYSL3, DSP, DYNC1LI1, EEA1, EEF1D, EGFR, EHBP1, EHBP1L1, EI24, EIF2A, EIF2AK4, EIF3G, EIF4A3, EIF4B, EIF4G2, EIF4G3, ELAVL1, ELF1, EMD, EML4, ENO1, ENOX2, ENTR1, EP400, EPB41, EPHA2, EPN1, EPRS1, EPS15L1, EPS8L3, ERBB2, ESF1, ESYT2, ETV3, EXOC1, EXOSC9, F2RL1, FAM234B, FAM53B, FAT1, FBXL20, FBXW5, FGFR3, FGFR4, FHIP1B, FLCN, FLNC, FNIP1, FOSL2, FOXK1, FOXO6, FRMD5, FUNDC1, G3BP1, G3BP2, GALNT7, GAPDH, GARNL3, GATAD2A, GATAD2B, GGCX, GIGYF2, GLYR1, GOLGB1, GOLM2, GPALPP1, GPATCH8, GPRC5C, GSDMC, GTF2I, GTF3C1, GTPBP1, GYS1, H1-10, H1-4, H1-5, H2BC11, H2BC13, H2BC14, H2BC15, H2BC18, H2BC3, H2BC5, H3C2, H4C8, HAT1, HBB, HCFC1, HDAC1, HDAC2, HDAC4, HDGF, HDGFL2, HDHD3, HEXIM2, HIVEP1, HMGA1, HMGXB4, HNRNPA1, HNRNPA2B1, HNRNPA3, HNRNPC, HNRNPD, HNRNPK, HNRNPU, HNRNPUL1, HNRNPUL2, HP1BP3, HPS4, HS1BP3, HSF1, HSP90AA1, HSP90AB1, HSPA12A, HSPA8, HSPB1, HTATSF1, HTT, IARS1, ICAM1, ILF3, INCENP, INF2, ING5, INTS13, INTS3, INTS5, IQGAP1, IQSEC2, IRF2BP1, IRF2BP2, IRF2BPL, IRS2, ITGB4, ITPR3, ITPRID2, IWS1, JADE2, JADE3, JPH1, JPH2, JUND, KANK2, KAT6A, KDM2B, KHSRP, KIAA0319L, KIAA1143, KIAA1191, KIDINS220, KIF1C, KIF21B, KIF23, KIF5B, KLC1, KLC2, KLC4, KLF12, KLF3, KMT2A, KMT2C, KNOP1, KRABD3, KRI1, KRT18, KRTCAP2, L3MBTL2, L3MBTL3, LAD1, LAMTOR1, LARP1, LCOR, LGALS1, LIG3, LIMA1, LIMCH1, LIN54, LMNA, LMNB1, LMNB2, LMO7, LPIN2, LRCH4, LRRC47, LRRFIP2, LRWD1, LSR, LY75, LYST, MACROH2A1, MAGED2, MAN2C1, MAP1A, MAP2, MAP2K2, MAP3K2, MAP3K20, MAP3K5, MAP4, MAPK8IP3, MARK2, MARVELD2, MAST3, MAT2B, MATR3, MBD1, MCF2, MCM6, MCMBP, MCRS1, MED1, MED12, MED18, MED8, METTL14, MFAP1, MIA2, MIB2, MICAL1, MICAL3, MIDEAS, MIGA2, MINK1, MKI67, MLF1, MLLT3, MOCS2, MORC2, MPHOSPH10, MPHOSPH8, MPRIP, MSL1, MSX2, MTBP, MTCL1, MTDH, MTHFD1, MTHFSD, MTMR3, MYBBP1A, MYH9, MYO18A, MYO1D, MYO6, NAA35, NAA50, NAB1, NAB2, NAP1L1, NAP1L2, NAV2, NBN, NCBP3, NCK1, NCOA1, NCOA3, NCOA7, NCOR1, NCOR2, NDUFV3, NECTIN2, NEDD1, NELFB, NF1, NF2, NFATC2, NFIC, NFRKB, NHERF1, NIBAN2, NIPBL, NKTR, NLRP8, NOLC1, NOM1, NOP2, NOS1AP, NPAT, NSL1, NSMCE3, NUCKS1, NUCLEOLIN, NUFIP2, NUMA1, NUP160, NUP214, NUP35, NUP88, OBI1, OCIAD1, ODAD1, OGFR, OPTN, ORC2, OSBP, OSBPL10, OSBPL8, OTUD4, PABIR1, PABIR2, PAGR1, PAK1, PAK4, PALD1, PALM3, PANK2, PARN, PARVA, PATJ, PBX2, PBXIP1, PCM1, PCNX3, PCYOX1, PCYT1A, PDCD11, PDCD4, PDCD5, PDHA1, PDIA3, PDPK1, PDS5B, PELP1, PFKFB2, PGK1, PGRMC1, PHACTR2, PHACTR4, PHC3, PHF1, PHF14, PHF2, PHF3, PHF6, PHKA2, PHLDA2, PHLDB1, PHRF1, PI4K2A, PIKFYVE, PIMREG, PKLR, PKM, PKN1, PKN2, PKP2, PKP3, PKP4, PLD1, PLEC, PLEKHA4, PLEKHA5, PLEKHA7, PLEKHG3, PLEKHG4, PLEKHG5, PML, PNKP, POC1B, POGZ, POLA1, POLR2A, POLR3A, POLR3E, PPA2, PPFIA1, PPFIBP1, PPIA, PPIG, PPIL4, PPIP5K1, PPL, PPM1J, PPP1CB, PPP1CC, PPP1R9A, PPP4R3A, PRAG1, PRDM2, PRKAA1, PRKAB1, PRKAR1A, PRKAR2A, PRKAR2B, PRKD3, PRKDC, PROSER2, PRP4K, PRPF40B, PRRC2B, PSD3, PSMA4, PSMA5, PSMD2, PTDSS2, PTK2, PTPN1, PTPN14, PTPRU, PTTG2, PURB, RAB11FIP1, RAB1B, RAB3GAP1, RABEP1, RABGAP1L, RAD18, RAD23B, RAD54L2, RAD9A, RAI14, RALGAPA1, RALGPS2, RALY, RAMAC, RANBP10, RANBP2, RAVER1, RB1, RB1CC1, RBAK, RBBP6, RBL2, RBM10, RBM12B, RBM15, RBM15B, RBM25, RBM39, RBM7, RELCH, REPS1, RETREG2, REXO1, RFC1, RGPD5, RIF1, RIPOR1, RLF, RLIM, RMDN3, RNF123, RNF2, RNF20, RNF31, RNPC3, RPA1, RPL15, RPL26, RPL3, RPL4, RPL9, RPP38, RPRD1A, RPS10, RPS6, RPS6KA4, RPS6KB2, RPS6KC1, RRAGC, RRAS2, RRBP1, RREB1, RRM2, RRP1B, RSF1, RSRC2, RTF1, RTRAF, RUNDC1, SACK1G, SACK1H, SAFB, SAMD1, SAMHD1, SAP30, SAP30BP, SAP30L, SART1, SASH1, SAT1, SATB2, SBNO1, SCAF11, SCAF4, SCML2, SCRIB, SCYL1, SEC16A, SEC24B, SEC62, SENP1, SENP3, SERBP1, SET, SETD1A, SETDB1, SF1, SF3B2, SFSWAP, SGTA, SH3BP1, SH3PXD2B, SIL1, SIN3A, SIN3B, SIPA1, SIPA1L1, SIRT1, SIRT6, SKA3, SKI, SKIL, SKP1, SLC12A4, SLC12A7, SLC1A5, SLC26A6, SLC2A1, SLC38A1, SLC43A2, SLC4A2, SLC4A7, SLC4A8, SLMAP, SLTM, SLX4, SLX4IP, SMAD2, SMAD3, SMAP2, SMARCA2, SMARCA4, SMARCC2, SMCHD1, SND1, SNIP1, SNRNP70, SNTB1, SNTB2, SNW1, SNX15, SNX17, SNX2, SON, SORBS2, SP100, SP110, SP3, SPAG9, SPECC1, SPINDOC, SPTBN1, SQSTM1, SRCAP, SRF, SRFBP1, SRRM1, SRRM2, SRRT, SRSF2, SRSF3, SSB, SSH1, STAMBPL1, STIM1, STIM2, STK3, STMN1, STOML2, STUB1, STXBP5, SUDS3, SUGP2, SUN2, SUPT16H, SUPT20H, SUPT7L, SVIL, SYNPO, SYTL2, SYTL4, TAF15, TAF3, TANC2, TASOR, TASOR2, TBC1D10B, TCEA1, TCF20, TCF7L2, TCOF1, TEP1, TFAP4, TFE3, TFIP11, TGFB1I1, TGIF1, THOC1, THOP1, THRAP3, TICRR, TJP1, TJP2, TLE4, TMEM214, TMEM245, TMEM94, TMF1, TMPO, TMX2, TNRC18, TNRC6B, TNS3, TOMM22, TOMM70, TOP1, TOP2A, TOP2B, TOR1AIP1, TOX2, TOX4, TP53BP1, TPD52L2, TPPP, TRA2A, TRA2B, TRAPPC10, TRIM11, TRIM28, TRIM33, TRIO, TRIP11, TRIP12, TRMT5, TRPM7, TTF1, TUBA1C, TUBGCP3, UACA, UBAP2L, UBL7, UBN1, UBN2, UBR1, UBR4, UBR5, UFD1, UIMC1, USO1, USP10, USP20, USP28, USP6NL, VDAC2, VGF, VIRMA, VPS13A, VPS13D, VPS26B, WAPL, WBP11, WDR11, WDR20, WDR4, WDR75, WDR77, WIZ, WNK1, WRAP53, WWC1, XRCC1, XRCC4, XRCC6, YBX3, YEATS2, YJU2, YY1, ZBTB21, ZC3H13, ZC3H14, ZC3H4, ZC3HC1, ZCCHC17, ZCCHC8, ZCRB1, ZFC3H1, ZFYVE19, ZKSCAN1, ZKSCAN8, ZMYND8, ZNF219, ZNF318, ZNF446, ZNF513, ZNF579, ZNF592, ZNF608, ZNF638, ZNF652, ZNF768, ZSCAN21, ZSCAN5B, ZZZ3
Column: oncotarget-07-53471-s007.xlsx-Network_node_information-Node
Caption: nuclear-transcribed mRNA catabolic processes, histone core interactions, RNA-biosynthetic processes, and MLL1-WDR5 complexes (Figure 10D–10H; **Supplementary Table S6**)

Genes (493): ABCC4, ABCD3, ABI1, ABL2, ABLIM1, ABLIM3, ACLY, ACOX1, ACSL3, ACSS2, ACTN4, ADD3, AFDN, AGFG1, AHCTF1, AHNAK, AJM1, AKAP1, AKAP8, AKT1S1, ANAPC1, ANKHD1, ANKRD17, ANLN, AP3D1, ARAP1, ARFGEF2, ARHGAP12, ARHGAP23, ASH2L, ASXL2, ATF7IP2, ATG9A, ATM, ATRIP, ATRX, ATXN2, ATXN2L, BAP1, BCKDHA, BCR, BPTF, BRAF, BRD4, C9orf78, CACNB3, CAMSAP3, CAPZA2, CAST, CAVIN1, CBX3, CBX4, CBX6, CBX8, CCNK, CCNL1, CCNT2, CD2BP2, CD44, CDC42BPB, CDC5L, CDCA5, CDH1, CDK1, CDK11B, CDK12, CDK18, CDK2, CDK5RAP2, CDYL, CENPA, CENPQ, CEP164, CEP43, CFDP1, CGN, CHAF1A, CHD2, CHD4, CHRAC1, CIT, CLK3, CLNS1A, CLTB, CLTC, CNOT12, CPSF1, CPSF6, CRTC2, CSTF3, CTDSPL, CTNNA1, CTNND1, CTTN, CUX1, DDX20, DDX21, DDX3X, DDX42, DEK, DENND1A, DHX9, DIDO1, DKC1, DLG1, DNAJC3, DNM1, DNMT1, DOCK7, DSP, EEA1, EEF1D, EGFR, EIF2A, EIF2AK4, EIF4A3, EIF4B, EIF4G2, EIF4G3, ELAVL1, ENO1, EP400, EPB41, EPHA2, EPN1, EPRS1, ERBB2, ETV3, EXOSC9, FBXL20, FBXW5, FGFR3, FLNC, FNIP1, FOSL2, FOXK1, FOXO6, G3BP1, G3BP2, GAPDH, GATAD2A, GIGYF2, GTF2I, GTF3C1, GYS1, H1-10, H1-4, H1-5, H2BC11, H2BC13, H2BC14, H2BC15, H2BC18, H2BC3, H2BC5, H3C2, H4C8, HAT1, HCFC1, HDAC1, HDAC2, HDAC4, HIVEP1, HMGA1, HNRNPA1, HNRNPA2B1, HNRNPA3, HNRNPC, HNRNPD, HNRNPK, HNRNPU, HNRNPUL1, HSF1, HSP90AA1, HSP90AB1, HSPA12A, HSPA8, HSPB1, HTT, IARS1, ICAM1, ILF3, INCENP, ING5, INTS5, IQGAP1, IRS2, ITPR3, JADE2, KAT6A, KDM2B, KHSRP, KIF5B, KLC1, KLC2, KLC4, KMT2A, KRI1, KRT18, KRT8, LAMTOR1, LIG3, LIMA1, LIN54, LMNA, LMNB2, LMO7, LRRC47, LRWD1, MACROH2A1, MAP2, MAP2K2, MAP3K2, MAP3K20, MAP3K5, MARK2, MARVELD2, MATR3, MBD1, MCF2, MCM2, MCM6, MCMBP, MCRS1, MED1, MED12, MED18, MED8, MFAP1, MICAL3, MINK1, MKI67, MLLT3, MOCS2, MPHOSPH10, MPHOSPH8, MSX2, MTHFD1, MTMR3, MYBBP1A, MYO18A, MYO6, NAA35, NAP1L1, NBN, NCBP3, NCK1, NCOA1, NCOA3, NCOR1, NCOR2, NDUFV3, NEDD1, NELFB, NF1, NF2, NFATC2, NFIC, NFRKB, NHERF1, NOLC1, NOM1, NOP2, NPAT, NSL1, NSMCE3, NUCLEOLIN, NUMA1, NUP160, NUP214, NUP35, NUP88, ODAD1, OSBP, OSBPL10, OTUD4, PAGR1, PAK1, PAK1IP1, PAK4, PARN, PARVA, PATJ, PCM1, PCYT1A, PDCD11, PDCD4, PDHA1, PDIA3, PDPK1, PDS5B, PFKFB2, PGK1, PHC3, PHF1, PHKA2, PI4K2A, PIKFYVE, PKLR, PKM, PKN1, PKN2, PKP4, PLD1, PLEC, PLEKHA7, PLEKHG5, PML, PNKP, POLA1, POLR2A, POLR3A, POLR3E, PPA2, PPIA, PPL, PPP1CB, PPP1CC, PRKAA1, PRKAB1, PRKAR1A, PRKAR2A, PRKAR2B, PRKDC, PRP4K, PRPF40B, PSMA5, PSMD2, PTK2, PTPN1, PTTG2, PUM1, PURB, RAB1B, RAD23B, RAD50, RAD9A, RANBP2, RB1, RBBP6, RBL2, RBM10, RBM25, RBM39, RBM7, RFC1, RNF2, RNF20, RNPC3, RPA1, RPL15, RPL26, RPL3, RPL4, RPL9, RPP38, RPRD1A, RPS10, RPS6, RPS6KA4, RPS6KB2, RRAGC, RREB1, RRM2, RRP1B, RSF1, RTF1, RTRAF, SAFB, SAP30, SAP30BP, SAP30L, SART1, SAT1, SCAF11, SEC16A, SENP1, SENP3, SERBP1, SET, SETD1A, SETDB1, SF1, SF3B2, SH3PXD2B, SIN3A, SIN3B, SIPA1, SIRT6, SKA3, SKI, SKP1, SLC2A1, SLC4A2, SLC4A7, SLC4A8, SLMAP, SLX4IP, SMAD2, SMAD3, SMARCA2, SMARCA4, SMARCC2, SMCHD1, SND1, SNIP1, SNRNP70, SNTB1, SNW1, SNX2, SON, SP100, SP3, SPAG9, SPTBN1, SQSTM1, SRCAP, SRF, SRFBP1, SRRM1, SRRM2, SRRT, SRSF2, SRSF3, SSB, SSH1, STAMBPL1, STIM1, STK3, STMN1, STOML2, SUDS3, SUN2, SUPT7L, SVIL, SYNPO, TAF15, TAF3, TCEA1, TCF7L2, TCOF1, TFE3, TFIP11, TGFB1I1, TGIF1, THOC1, THRAP3, TICRR, TJP1, TJP2, TLE4, TMPO, TNRC6B, TNS3, TOMM70, TOP1, TOP2A, TOP2B, TOR1AIP1, TP53BP1, TPPP, TRA2B, TRIM28, TRIM33, TRIO, TRPM7, TTF1, TUBA1C, UBE3A, UBN1, UBR4, UBR5, UIMC1, USO1, USP20, USP6NL, VDAC2, WAPL, WDR20, WDR75, WNK1, WWC1, XRCC4, XRCC6, YEATS2, YJU2, YY1, ZC3H13, ZC3HC1, ZFYVE19, ZMYND8, ZNF446, ZZZ3
Column: oncotarget-07-53471-s007.xlsx-Protein-protein_network-node1
Caption: nuclear-transcribed mRNA catabolic processes, histone core interactions, RNA-biosynthetic processes, and MLL1-WDR5 complexes (Figure 10D–10H; **Supplementary Table S6**)

Genes (481): ABI1, ABI2, ABLIM1, ABLIM3, ACIN1, ACLY, ACOX1, ACSS2, ACTN4, ADD1, ADD3, AFDN, AFF4, AHCTF1, AHNAK, AKAP1, AKAP8, AKT1S1, ALS2, ANAPC1, ANKHD1, ANKRD17, ANLN, ARAP1, ARHGAP12, ARHGAP23, ARHGAP32, ARPP19, ASH2L, ASXL2, ATF7IP, ATM, ATRIP, ATRX, BAP1, BCL11A, BCR, BIN1, BPTF, BRAF, BRD4, BRD8, BSG, BUD13, CACNB3, CAMKK1, CARMIL1, CBX3, CBX4, CBX6, CBX8, CCDC6, CCNK, CCNL1, CCNT2, CD2BP2, CDC42BPB, CDC5L, CDCA5, CDH1, CDK1, CDK13, CDK2, CDK5RAP2, CDYL, CENPA, CENPC, CENPQ, CENPV, CEP164, CEP43, CGN, CHAF1A, CHD2, CHD4, CHP1, CHRAC1, CLTB, CLTC, CPSF1, CSTF3, CTDSPL, CTNNA1, CTNND1, CTTN, CUX1, DDX1, DDX20, DDX21, DDX39A, DDX3X, DHX9, DIDO1, DKC1, DLD, DLG1, DNM1, DNMT1, DPYSL3, DSP, DYNC1LI1, EEA1, EGFR, EIF2AK4, EIF3G, EIF4A3, EIF4B, EIF4G2, ELAVL1, ELF1, ENO1, EP400, EPB41, EPHA2, EPRS1, EPS15L1, ERBB2, ESF1, ETV3, EXOSC9, F2RL1, FBXW5, FGFR3, FGFR4, FLCN, FLNC, FOSL2, FOXK1, G3BP1, G3BP2, GAPDH, GATAD2A, GATAD2B, GOLGB1, GTF2I, GTF3C1, GTPBP1, GYS1, H1-10, H1-4, H1-5, H2BC11, H2BC13, H2BC14, H2BC15, H2BC3, H2BC5, H3C2, H4C8, HACD3, HAT1, HCFC1, HDAC1, HDAC2, HDAC4, HIVEP1, HMGA1, HMGXB4, HNRNPA1, HNRNPA2B1, HNRNPA3, HNRNPC, HNRNPD, HNRNPK, HNRNPU, HNRNPUL1, HNRNPUL2, HSP90AA1, HSP90AB1, HSPA12A, HSPA8, HSPB1, HTATSF1, HTT, ICAM1, INCENP, ING5, INTS13, INTS3, INTS5, IQGAP1, IRF2BP1, IRF2BP2, ITGB4, IWS1, JUND, KAT6A, KHSRP, KIDINS220, KIF23, KIF5B, KLC2, KLC4, KMT2C, KRI1, KRT8, L3MBTL2, LAMTOR1, LGALS1, LIMA1, LIN54, LMNA, LMNB1, LPIN2, LRWD1, MACROH2A1, MAGED2, MAP1A, MAP2, MAP2K2, MAP3K2, MAP4, MAPK8IP3, MARVELD2, MAT2B, MATR3, MCM2, MCM6, MCRS1, MED1, MED12, MED18, MED8, MFAP1, MIDEAS, MINK1, MKI67, MLLT3, MPHOSPH10, MPHOSPH8, MSX2, MTCL1, MTHFSD, MYBBP1A, MYH9, MYO6, NAA50, NAB2, NAP1L1, NBN, NCK1, NCOA1, NCOA3, NCOR1, NCOR2, NDUFA10, NECTIN2, NELFB, NF1, NF2, NFATC2, NHERF1, NIPBL, NKTR, NOLC1, NOM1, NSL1, NUCKS1, NUCLEOLIN, NUFIP2, NUMA1, NUP160, NUP214, NUP35, NUP88, OPTN, ORC2, PAGR1, PAK1, PAK1IP1, PAK4, PARN, PATJ, PCM1, PDCD11, PDCD4, PDIA3, PDPK1, PDS5B, PELP1, PGK1, PGRMC1, PHC3, PI4K2A, PIKFYVE, PKLR, PKM, PKN1, PKP2, PKP3, PKP4, PLEC, PLEKHA7, PLEKHG5, PML, PNKP, POLA1, POLR2A, POLR3A, POLR3E, PPIG, PPP1CB, PPP1CC, PRDM2, PRKAA1, PRKAB1, PRKAR1A, PRKAR2A, PRKAR2B, PRKD3, PRKDC, PRP4K, PRPF40B, PSMA4, PSMA5, PSMD2, PTDSS2, PTK2, PTPN1, PTPN14, RAB1B, RABEP1, RAD18, RAD23B, RAD50, RAD9A, RALY, RANBP2, RB1, RB1CC1, RBBP6, RBL2, RBM15B, RBM25, RBM39, REXO1, RGPD5, RIF1, RLIM, RMDN3, RNF2, RNF20, RPA1, RPL15, RPL26, RPL3, RPL4, RPL9, RPP38, RPRD1A, RPS10, RPS6, RPS6KA4, RPS6KB2, RRAS2, RREB1, RRM2, RRP1B, RSF1, RTF1, RTRAF, SAFB, SAMHD1, SAP30, SAP30BP, SAP30L, SART1, SATB2, SCAF11, SCAF4, SCML2, SCRIB, SEC24B, SENP3, SERBP1, SET, SETD1A, SETDB1, SF1, SF3B2, SGTA, SH3PXD2B, SIN3A, SIN3B, SIRT1, SIRT6, SKA3, SKI, SKIL, SKP1, SLC12A7, SLC26A6, SLMAP, SLX4, SMAD2, SMAD3, SMARCA2, SMARCA4, SMARCC2, SNIP1, SNTB2, SNW1, SNX2, SP100, SP3, SPAG9, SQSTM1, SRCAP, SRF, SRRM1, SRRM2, SRRT, SRSF2, SRSF3, SSB, SSH1, STIM1, STUB1, SUDS3, SUPT16H, SUPT20H, SVIL, SYTL4, TAF3, TCEA1, TCF20, TFAP4, TFE3, TGFB1I1, TGIF1, THOC1, THRAP3, TJP1, TJP2, TLE4, TMEM214, TMPO, TNRC6B, TNS3, TOMM22, TOMM70, TOP1, TOP2A, TOP2B, TOX4, TP53BP1, TRIM28, TRIO, TRIP11, TRIP12, TTF1, TUBA1C, TUBGCP3, UBE3A, UBN1, UBR1, UFD1, UIMC1, USP10, USP20, USP28, USP6NL, VPS26B, WAPL, WBP11, WDR75, WDR77, WIZ, WWC1, XRCC1, XRCC4, XRCC6, YBX3, YEATS2, YJU2, YY1, ZC3H13, ZC3H4, ZCCHC8, ZNF592, ZSCAN21
Column: oncotarget-07-53471-s007.xlsx-Protein-protein_network-node2
Caption: nuclear-transcribed mRNA catabolic processes, histone core interactions, RNA-biosynthetic processes, and MLL1-WDR5 complexes (Figure 10D–10H; **Supplementary Table S6**)

Paper: PMC5288200 (part 2 of 4)
